Paper: PMC5987482 (part 5 of 15)
Source: Rummagene, which extracts columns of genes from supplementary tables. Genes are given as human symbols even where the study used another organism, and not in the table's order.

Column: 12864_2018_4810_MOESM5_ESM.xlsx-comb_Iso1_DW-DEGs_FDR_0_06
Genes (2218): CPTP, ZCCHC2, CEL, RSBN1, MVD, FAM43A, CSNK2A2, CHTF18, SCUBE3, TMEM79, ARFRP1, LSS, APOE, RAB3A, ASB11, ZDHHC15, FGF23, NRBP2, RGS14, ID1, SPRR1A, ZNF202, KCNK2, USP47, CPOX, DGKH, PRR4, INTS5, BIN3, ANKRD31, RGS20, ITGA8, KLC2, CFAP65, CCNO, HES4, ZBTB20, RD3, ROR2, SHISA4, CPT2, CLDN15, SEMA3A, LRRC75B, CLEC16A, CYP4F3, HBQ1, FOXO3, UBE2F, RPS4Y1, MYB, RGS5, KIAA1549L, TMEM217, CXCL1, SERPINF1, DEFB1, MMAB, PPARG, STAU1, TBC1D16, TMEM86A, HNRNPU, PDE1B, CHMP6, PPP1R42, DMRTA2, PTPN13, MAMSTR, NTM, TASOR2, PRAP1, PLAAT2, BAIAP2L1, MSX2, PRAC2, ZNF320, SOX15, TSPAN19, TMC6, PDZRN3, LILRA5, DEPTOR, ANKRD37, SYNGR4, PPP1R26, ETNPPL, CFD, RBM27, ACD, MYOM3, CEBPB, PRSS12, JHY, PROM1, CTNND2, TMEM253, ALG2, LAYN, RGS7, HACD4, ANKRD26, ZNHIT2, FGF9, SLC29A2, LRRC20, MAP3K15, FAM110B, TMEM37, CH25H, LRRC4, ACTN2, TMEM250, ZFYVE27, SYDE1, KICS2, PCED1A, MTCL3, RGPD6, PGBD4, ADAMTS18, CFAP53, TEDDM1, GFPT2, CFAP251, ZNF98, HACD2, CD8A, C4B, HAGHL, H2AC21, NAV3, LCOR, ZNF501, TPRN, SLCO2A1, SLCO4C1, GPM6A, PCDHAC2, RGCC, OR1J1, RHBG, STXBP2, ARHGAP24, ZSWIM6, HIF3A, FAM110C, TMEM183A, ZDHHC1, HAS2, NFAM1, ETAA1, NRXN3, AUH, FGD4, BMP8A, H4C2, ASMT, NOVA1, ICAM1, TMEM263, TRIM66, IRF5, ZCWPW1, DHRSX, NAT2, NELFB, BMP3, AQP6, SCN3B, BOLA2B, DYNLT2, CRYM, ADAMTS19, CHFR, IDH2, ZFP91, HSH2D, PER3, DHRS13, ZFP41, STAT6, ZNF726, ERVMER34-1, SERTM1, PAX7, SYT16, RNASE1, KCTD13, CHD9, RALGPS1, PTPRS, PPFIA4, CLIC5, KLF14, UCN, KCNE4, TERF2, COPRS, RBL2, UNC5B, SEC24B, ARNT2, CDNF, CABYR, NOTCH4, FAM184A, ABLIM2, TBX4, MBD5, NOD1, REPS1, ZNF672, ZNF524, SRL, RCN2, SLC9A5, MME, MPG, GABBR2, LAMA3, GALNT12, SLC12A9, TBXT, LONRF2, DPF3, DENND6B, PRDM2, PARP3, PMFBP1, IL11RA, THBS3, PRDM8, INTS8, ABCB10, HINT2, ZNF114, GDNF, ARHGEF10L, FNDC1, SLAMF6, DLK2, TCEA2, DNMT3A, LIF, TIGD4, DIRAS1, PM20D2, DNAI7, HACD1, CD74, TMEM74, CCDC87, TMEM130, FSTL4, NPRL3, ARVCF, NUDT22, GPC3, SLC26A11, RPS6KA1, IMPG2, VWA1, EHD1, L3MBTL1, EDA, UNKL, PLCXD1, GPHRB, F8, TTLL3, CDH4, PKNOX2, ZNF441, DKK3, RAB28, ZSCAN32, TRAPPC14, ATP11B, LBX2, ZNF844, PIK3IP1, GLI2, CERS4, GALNT18, NOCT, ESRP1, SHANK3, KIFC2, GKAP1, IL15, HMX2, GALNT14, MST1R, KLF17, TBC1D3B, PPM1L, PPP1R9B, FSTL3, COL6A1, CRAT, BRD3OS, ADGRG2, AKAP5, LPAR6, CMTM7, DNHD1, RNF150, EPHB3, MGAT4B, TMEM51, HAS3, THBD, MAST4, VAV2, DOP1A, PRR14, SS18L1, ADAM15, PRRT1, KIAA0513, MNX1, XKR6, ZNF878, CDK18, FER1L5, UBE2NL, DNAJC25, RPGRIP1L, DOCK11, CA12, UST, SLC9A2, KIF5C, GADD45G, LPAR2, MMP16, RFX7, UBE2D1, XRRA1, GCSH, PHACTR3, ID4, C20orf96, ZNF641, PDLIM2, IGSF9, AP3B2, CHRNA10, PPIAL4D, TAT, OAS3, DCHS1, KLRK1, PPP2R3B, NPTX1, RAC3, MT1E, RNF135, PJVK, SEZ6L2, ZNF578, PTK2B, ETNK1, RILP, B4GALNT4, GDF9, ZNF486, OR51E2, CPED1, KLHL26, NGEF, ZC3H12A, AQP3, GFI1, AMACR, ZDHHC23, CFAP299, NXNL2, FHIP1A, S1PR1, RFK, PLEKHG6, ANKRD11, CYSRT1, LRP1B, CRYAB, CYP4X1, ZNF423, DNAJC1, KDF1, PRR19, ZNF292, EVI5L, MAGEE1, PDGFC, AMT, AQP4, IGFBP4, LCE5A, PIK3R4, NANOS3, ENO4, GAL3ST4, IKBKB, CR2, POLD1, SLC7A8, RAB3D, GPRASP1, MX1, TSPAN11, UNC5CL, CNST, UROS, MAPK4, TMEM184A, AK9, MAK, TRIM3, ZNF236, BARHL2, NTRK2, CELSR2, SYNPO2, ANKMY1, ANKRD10, APBB3, MAOA, CARMIL1, DMRT2, SLC6A9, IMMP2L, SPATA18, ZNF609, POLR3E, SERPINE1, MRM1, TDRD7, PRADC1, F5, SFRP2, REX1BD, MYZAP, USP29, TNNC1, TOX, VIPR2, ADM5, HCN2, HDHD3, STIM2, PGBD1, NIPSNAP2, OASL, MGAT5B, KRABD3, SFXN3, DPH7, SLC25A52, STARD9, TMEM200B, FAM3C, ZDHHC8, ATP8A2, EFCAB5, DENND4C, CDH3, TXNRD3, CAMKV, HMG20B, RXYLT1, PHRF1, PDK1, AGAP9, LARGE1, TGFBR3, ECHDC3, DLL1, ZNF814, CACNB1, MBP, GRINA, TMTC2, LRIG1, SPIN3, EFNB3, NOL4, GRK5, TEX22, ADAMTS8, CBX8, MICU2, BLOC1S4, ZNF688, EML3, ZNF711, GNG7, ST6GALNAC5, AFG2B, MAPK15, FREM1, CSF1, GADD45A, SMAP2, DNASE1L2, RNF215, PRELP, AKNA, SAP30L, TMEM44, BRINP2, ENDOV, ZBTB18, ZNF536, REV1, PKP4, ELMOD3, NXPH2, SFRP1, TNFRSF19, EPHA6, MAP3K20, C2CD2L, ARAP2, SAMD13, ZBTB4, CAMK2N2, ARHGAP21, FBXO15, ACP7, OTUD6A, PDF, ZNF189, LRRFIP2, CAVIN4, ITGA11, KLRG1, IMPDH1, LRRC75A, ADGRG4, ABTB3, G6PC2, POLN, OGFRL1, NOTCH3, RDH16, SOX18, ELOVL4, KCNA7, GOLM2, MNMIP1, TEX264, TGFA, ZNF91, TFDP3, LSMEM1, ZKSCAN4, TTYH2, MYL10, SORBS3, ZFP28, LYG1, ZNF554, SCN2A, PIP5K1B, MAPK11, ZBTB21, H2AC11, RIMKLA, STOML1, NOS1, SLC66A2, MRTFB, WWOX, BBC3, ECT2L, RNF128, SLC25A48, ST6GALNAC4, DYRK3, ZNF468, MATN3, CAMK2B, ZMYND10, HOXD3, IKZF3, LIMS3, PTK7, FAM135A, FAM149A, ATP6V1C2, CSPG5, MIA3, CPEB2, PPM1N, SEMA5B, TDRP, NR2C2, SLC36A4, CELF5, LAMA5, PODXL, MAPK12, MYPN, SHISA9, EPHX2, RIGI, IGSF3, NEBL, FUT2, ATOH7, TCF24, ADHFE1, C8orf44-SGK3, SPNS2, ATP6V1B1, ISG20L2, C1orf226, RAD51D, CCDC102A, SRD5A1, NPFF, GPR83, DAPL1, GPR137C, FUT5, MTSS1, VAMP5, PRRC2A, PACSIN1, SEMA3D, ZNF471, ARHGEF26, FRG2C, ENOX1, ADRB1, PLXDC1, GNB3, LACTB, LAMA1, SYVN1, LCE1D, ZNF276, SCARA3, ACER2, WWTR1, GTPBP3, GP2, ZZEF1, CNTNAP1, ANKRD13B, OPN3, TUBGCP5, ACADS, SGSH, MAP4K2, PHLDB3, SYNC, KLF15, KCNH2, PLCL2, KIAA1217, STON1, AMY2B, DCLK2, HAVCR1, DRC10, DDX25, STC1, NHLH1, GPR65, PRDM13, GPC1, TMEM63C, SLIT1, SPMIP8, DCDC2, ASXL3, VEGFC, PHOSPHO2-KLHL23, MYLK, HECA, NTAN1, PIK3R1, HSF2BP, SLC45A4, ARHGAP20, CACNA1H, MMD, NUDT16, NME4, ZNF862, BMPER, TEX15, HYAL1, PDE6B, TESC, PUDP, PRPH, MBTD1, AMPD3, OVOL2, BEAN1, MAOB, KLF7, RNF169, PRRT4, AMIGO1, MPL, SLC27A6, FRMD8, NEK6, FBXL16, BICRAL, PRR5, EMID1, UVSSA, MAN1C1, SPATA2, PTGR3, SLC1A1, CRLF3, PGK2, C19orf25, CIMAP3, ABHD1, SERINC5, USP35, CCR6, ALDH2, SORBS1, CAPN10, ZNF594, VPS37A, STING1, SYCP2, CEP15, SLIT2, FXYD6, PRXL2C, UNC13A, PPIAL4E, KCTD21, ZNF500, ANKRD23, RASAL1, WDR62, PNKD, NLGN1, H2AC20, ZNF586, SLC16A9, TBC1D10A, CNNM2, VHLL, ASB16, HSPE1, LPAR4, KIRREL1, B3GNT9, TRPV1, SYNDIG1, PDE8A, ADAMTS1, BHLHE22, SFT2D3, MCCC2, SDR16C5, LRP6, ARHGAP22, NSMF, CLUL1, CBX7, NKPD1, TMEM220, SLC60A1, LRRC3, RNF125, CARF, TNFRSF1B, BAHCC1, ATP10D, CYP26B1, GAB2, ZNF135, MCTP2, SLC37A1, DAPP1, NCCRP1, HGH1, SLC7A11, SLC10A4, GPR37, ASB13, RNF144A, TWF2, CHST2, NFKBID, ADRA1B, FRMPD2, PITPNM1, TTC3, SLC35F1, AFAP1, GFOD1, TRIM34, TMEM109, CHRNE, NLRP3, SH3GL1, TRPM3, PPARGC1B, GOLGA6L9, SYBU, USB1, ZBTB7A, PRRT2, PKIA, P2RX5, FAM78A, ARRB1, BRAT1, HAPSTR1, LAMB2, PIEZO1, DYDC1, HTR3A, COQ8A, ZNF395, C2orf72, HMCN1, PRDM6, BNIP3, HS6ST3, PAOX, ZNF205, LIMCH1, RDH12, BASP1, PCLO, R3HDML, ZNF654, ZNF860, C8orf58, ZNF518A, RGS17, CCNI2, LEP, PARVB, LRRC25, JADE1, NOTCH1, DZIP1L, PCDH19, GSC, PHF2, SPTBN4, FAM50B, HSDL1, GAB3, IGFBP2, DYNC2LI1, ZNF846, MILR1, ARC, ADCY9, PGLS, FCSK, AREG, PPP1R16A, NEB, SYNGAP1, S1PR2, LOX, NUDT8, FBXL17, PPP2R2C, FRY, KIAA1958, SIRT7, KLHL24, JAM2, ST6GALNAC2, GBGT1, ATF7IP, SGPP2, OAZ3, SNAI2, GJC3, ZNF263, DCLK1, LRCH1, SPSB2, ISL2, MYC, SFTPB, FOXK1, F8A3, SRGAP2B, GOLGA8B, IGFL2, STX1B, IL23R, PIP5K1C, PPARGC1A, OSR1, TRIM14, IMPA2, ADRA1A, PDK3, ZNF608, ZNF253, SLC41A2, PLA2G4B, ROBO2, CPNE7, AP1AR, TIFA, TPCN1, MEST, FGF13, PPIAL4C, SUN2, HSD17B13, NAA35, DECR2, ZNF391, PLEKHH1, ZNF737, RAB22A, PRX, PREX1, GRAMD1C, TRAF6, CCDC157, PIGQ, LCE1C, RAB11FIP3, TMEM129, PHF12, B4GALT5, PRR7, RPL39L, C1orf54, TAF4B, KLK5, DYM, PLEC, F8A2, POU3F2, HYAL3, SDC1, PHKA2, HTRA1, GPC6, PRKCH, NDRG1, PRKG1, MAPK3, GK, TRIM7, CACTIN, KCNAB3, RSPH4A, CCDC170, CDHR3, MRPS6, LRCH3, IL12A, SNAPC2, GPRIN1, PLXNA4, CA11, PCDHA7, ZNF165, MRO, CNTRL, GALNS, C11orf65, ACSF2, ARHGAP23, IRX5, LRRC73, SACK1A, TP73, LIPT2, MEX3D, ATP2A3, ABCC10, TRABD2A, NIPAL1, ST6GALNAC1, TMCC1, CYP2R1, PCDH1, CSGALNACT1, GYS1, PCDHB9, PSIP1, FIZ1, PDZD2, CENPB, CCDC3, GRHL3, FGD3, ZNF41, NAAA, MROH6, HPCAL1, CDX2, POTEM, WIF1, ZNF117, BMPR2, TRMT44, NTHL1, SOCS5, MELTF, LMAN1, SPPL2B, QKI, GPM6B, CTU1, TUB, KLHL23, KRTCAP3, KLHL6, NRG3, OXLD1, ADPRH, PRICKLE3, NLRP12, TOR4A, GBX2, METTL9, FNDC4, FSD1, SLC9A4, NR4A3, MAPK8, DND1, CCDC73, HOXC8, WNK2, TNFRSF11A, SYNJ2, ZNF716, NYAP2, PDE4DIP, SUGCT, SPACA6, UBTD1, CACNB3, ZSCAN4, CIITA, SCAMP5, MYLK4, RBAK, FBLN7, ACE, RIMBP3B, MPZL3, DALRD3, AMH, ANKRD20A1, ZNF217, ITGAX, TENT4A, SOX6, LINGO1, ZNF532, FOXD1, EGFL7, MFF, GRIK4, LRRC8C, IL15RA, INTS6L, USP20, BARX1, NECTIN1, PCDHB16, MMP15, HOXB3, MYEF2, ZBTB7C, KDR, IFIH1, BNC1, MYL11, BLTP3B, UNC93B1, HAND2, APBA1, SUMF1, TCF12, SORCS1, PAQR5, SULT1A4, WNT10B, ZFPM1, TTC39C, SAMD5, SLC30A1, SLC35D2, CLYBL, STXBP6, TGFBR2, MACROD1, CORO1B, ZNF160, ANKRD13A, ARL2BP, MCOLN2, ZNF821, PRKCQ, ANKRD45, MAGI2, CUZD1, CLN3, PGP, SH3RF3, ELAC1, SLC4A1, ENHO, TMUB1, ZIM3, DCLRE1A, PODXL2, TAF1L, ILKAP, CAGE1, HOXA1, NOS3, MGRN1, DACT3, NUP210, HOOK1, CCDC9B, OCEL1, PKP3, BMERB1, CCDC88C, HPD, MEI1, TPRG1, HLA-DRA, ZNF439, GATA2, CFAP221, FICD, HSD17B14, NR6A1, ZNF677, FMNL2, ZNF404, NT5E, TBX19, NKX2-2, FUT8, FRMD4B, TBX2, NKX3-2, ERC2, CDR2, PRKCB, JPH1, ANKS6, GJA3, LY6G5B, ETFBKMT, PI4K2B, SIRPB2, STX18, PAK6, DPYSL4, SLC43A2, SCLY, CYP3A4, DUSP28, B3GAT1, ZFP90, ATP8A1, AIRE, KDM6B, RGS19, TM4SF20, RAPGEF4, JDP2, MLH3, ZNF354A, EXPH5, CYP2S1, UPK1A, BEND7, SNTG2, CFAP61, PCSK4, YPEL2, IPPK, MTMR8, GPLD1, NOL3, ANKRD44, WFDC12, VPS37D, MEFV, ZFP42, VPS9D1, CDH1, USP51, NR4A2, PALM, HSD11B2, SLC30A10, BAG4, DUSP9, SOCS2, KCNE3, RASSF7, RHOT2, SKI, ACER1, GEM, SRPX, IGSF5, NKX2-1, TTC21A, ACSF3, CTSK, APBA3, LIAT1, PRRG1, SLC35E4, FSIP1, ERBB4, HSPA1A, PDZK1, H4C16, PLXND1, AEBP2, SLC7A2, FBXL8, KRAS, PCDH20, PRSS3, CALHM1, RALGAPA1, FMN1, GTF2A1, DIXDC1, DPPA4, PRPS1L1, ACAD11, HFE, ANKRD50, VEGFA, SMARCA1, MLKL, DOT1L, CPQ, CCSER2, CABP5, ANO8, MATN2, TTLL11, ZMAT1, NR5A2, PPP1R3C, MEIOC, PRXL2B, DPH1, FOXQ1, CRPPA, B4GALNT1, BIVM-ERCC5, MAP3K10, ZNF785, GTPBP6, STK32C, FBXO5, ATP8B1, RND2, TSPAN4, BRICD5, INS-IGF2, UBR3, KCNG3, TTC14, TMEM140, ADAMTSL3, TRPM8, PAGE4, PAK3, PRDM7, ARHGAP28, CCDC146, EEF1AKMT3, RNF208, ANKRD24, RANBP3L, SETMAR, ZNF747, STAP2, FRMD5, HRH1, CKLF, AGAP6, SEMA6B, TMEM268, GPSM1, SERPINB9, PIK3C2A, SLC30A4, CACNA1A, PDGFRA, KCTD19, SNED1, LRCH2, ANKS4B, HOXB9, ALDOC, DOCK4, DIPK1B, C10orf67, CCDC180, SDK1, HEXIM2, SULT1A1, LNX2, NIPAL2, WDFY3, EDNRB, BRF1, CHN2, FBXO10, POU6F1, OSBPL1A, ZNF180, STON1-GTF2A1L, FAM133B, CMIP, ANK1, LRRK2, CARM1, NIBAN2, PMF1-BGLAP, ADGRB2, PRICKLE4, GJB5, PDZD7, TMEM74B, CENATAC, ENTREP2, EBLN2, CELSR3, ZFAND3, ZNF287, DNAJB5, IL21R, MKX, MTERF3, CEP85L, C19orf81, MC5R, AGAP1, FOXE1, FEM1C, ZNF256, GSTM2, YES1, TESMIN, DAPK1, AR, RASL11B, FOXN4, PCSK9, C8orf82, SPTSSB, TMEM260, ZBTB25, SLC4A5, SIRT3, SYN2, CREBZF, CRYGS, SLC27A1, CAPN15, PLD1, FBRS, MYBL1, TLK1, TCEAL2, PAQR9, CCDC39, FBN2, NPC1L1, ARHGAP42, RRAS, HK2, KCNQ5, LRP2, TRAM1L1, LRRC61, SLC16A13, THAP11, ZNF707, USP27X, NOG, SLIT3, CMTM6, FAR2, NID2, MYCL, MOB3C, PLEKHG4B, IL22RA1, CNTFR, FAM219A, PHOSPHO2, SCN9A, RNPEPL1, ZNF90, CLDN19, STX2, ARMH3, AGBL2, HDAC9, GMCL1, MSH5, CDC42BPG, ISG15, SLC36A2, COL25A1, SLC44A3, NOXA1, NFATC3, CHST7, PGAP3, HRC, ADGRF5, SPSB1, FBXO25, COL26A1, ARHGAP10, APBB2, NEIL3, HLA-DPB1, RAMP1, LPIN2, ZNF606, ADSS1, DNM1, ZNF584, FADD, PPP3CA, FAM222A, C2orf81, H2AC1, PRSS27, CD70, ARHGAP35, DNM3, PRKACB, ANXA8L1, CFAP70, SIM2, PILRA, PKDCC, CHIC1, TCF25, GREB1L, ADAMTS13, KRABD2, ZBTB47, ZNF567, ZNF600, RYR1, CDC14B, TREX1, FGF5, JPH3, FAM89A, FXYD6-FXYD2, CLDN7, SLC68A1, MROH1, ZNF467, ZNF583, PEX11G, SLC2A10, HAP1, ATP13A3, RALBP1, STX11, DSC2, NBPF11, IRS4, CHST8, H3C13, CRMP1, ACOT4, CPEB1, LMO2, TENM4, CLTRN, PDGFA, ARFIP2, RWDD4, APOL6, LY96, PIAS2, ICA1L, PCDHA10, LRP4, RSPO3, IFFO1, KCNK5, ZNF208, WNT4, FDXR, RBM43, BHLHE41, D2HGDH, ZFAT, WDFY1, CRB3, MTCL1, C1S, BSPRY, RYR2, CDK6, CNGA1, SLC9B1, SULT1A3, FGF11, LRP11, TMEM63A, IGSF10, HMGCLL1, ABCB4, SMTNL2, OLFML2B, MCTP1, KIF16B, DEPDC4, WDR59, GPT2, PPP1R14B, EMC8, DGKZ, TSPAN1, RFX2, MID1IP1, ENTREP1, ME2, TMC5, CYBB, PRUNE2, MAML3, SIRT5, ANKRD9, TRABD, FBXO17, ZNF497, CLEC7A, ATP11A, VENTX, CLEC2B, DISC1, MTMR1, SYTL5, FHIP1B, GAS6, INA, RHOV, AMY1A, PPEF2, FAM156B, ZNF710, ZNF213, TULP4, IQCJ-SCHIP1, COMMD3, TWSG1, PDPR, TEX11, RGMB, DAAM2, JAK2, HLF, SOS1, RASSF3, COL5A2, DOK3, GRM8, PDK4, RC3H1, SIX2, APCDD1, BAALC, RAB27B, PC, B4GALT6, FZD4, ADRA2A, TAS2R20, RP9, POU3F1, EPHB6, ZNF296, HSF1, ABHD17C, ALKBH3, PTPRM, MGST1, GARNL3, ZNF816, GPR85, STXBP1, ZDHHC22, SLCO5A1, COLQ, ADCY7, CYP2D6, CARD9, PPIL6, RELT, ZBTB42, ZNF174, RAB3B, EPAS1, ZFAND4, ZNF703, SERTAD2, ZNF639, NYNRIN, KIF5A, KCNC4, FAM86B1, ACOX3, ADAMTSL2, ZNF667, MAPK8IP1, ZNF572, ITFG1, ARHGDIG, TMEM8B, PRSS35, KCNIP3, CISH, ROM1, PALB2, SLC16A14, KIF3C, ZNF20, CLMB, MOGAT3, SLC25A36, WDR90, ECEL1, PLAC1, IGSF8, LMBRD2, DDN, MPP7, ARFGAP1, TUBB3, ODAD1, ZNF384, FAM20A, POU2F2, GPR78, ANXA9, SP140L, MT3, FBRSL1, ZKSCAN2, DYNLRB2, CABCOCO1, LRFN1, POU2AF1, MAST1, SRC, CFAP43, CTDSPL, SPIRE2, ZNF83, MIMS1, ABCA10, ZNF653, SCUBE2, LGALS3, ADIPOQ, CYP26A1, SP8, LYST, NAPRT, CASZ1, RHD, DNER, CYP2U1, ZNF177, SCGB2B2, SLC4A8, SCN8A, SH3RF1, OLIG1, C3orf70, CCDC88A, SULT1C4, CRYBG2, LRATD2, SNX10, IKZF4, CLCN2, KLHL3, MAP3K12, ADAM11, VSTM4, PRIMA1, HECW2, NBPF15, ACVRL1, LHX2, KIAA1755, SRGAP1, TRIM47, RNF207, GPR162, ONECUT2, SFRP4, NBPF3, C8orf34, SLC39A13, GRAMD4, ING1, NHLRC4, SEMA4C, HEBP1, CARD6, PLCB2, MPIG6B, CPXM1, N4BP2L1, BICC1, RARB, KCTD17, CREB5, LRRC56, FEZ1, CFAP90, ARHGAP33, NKX2-3, AKAP19, PWWP2A, SYMPK, KBTBD2, SMCO4, BOLA2, AHCTF1, CLOCK, ZNF385B, ADAMTS3, RNF126, AZGP1, ALDH1A3, EPB41L1, PIPOX, ZNF197, NTN4, SPTBN2, SCARF2, CACNA2D3, MYRIP, PMEL, GLYATL2, PABIR1, SACK1G, ARHGAP12, GAA, CTNNBIP1, EDEM3, CLIP3, NLRP8, TBKBP1, SPACA5, SLC43A1, RPS6KB2, YY2, RNF180, MET, FAM53B, SLC12A7, CRLF1, MVB12B, SLC5A5, FAXDC2, MFSD1, ACSS1, LIFR, PCDH11X, NFIL3, RAB39B, DNAAF4, PCIF1, SACK1B, IL20RB, ACSM3, PLEKHB1, HYDIN, RAB40C, FDX2, ELAVL2, CCDC144A, HRH4, F8A1, SHOX, RHBDL3, ZNF385C, EPOR, TMEM272, ADAMTSL1, FOXD3, ERAS, LOC728392, GRIP2, RIBC1, DCBLD1, VAV3, DLX2, BCL3, SHISAL1, TLCD4-RWDD3, NSG1, PAX5, RTN4R, TSEN54, CCDC9, FBXO34, C16orf95, PLAGL1, RRM2, RASSF9, ZGLP1, C5orf63, TMEM176B, TNFSF13B, ALG1L2, WASHC1, SLC22A23, PCBP4, N4BP1, TSLIG3C, ST6GALNAC3, STARD10, DSC1, MAPK8IP3, TUBA8, FAM162B, P4HTM, NCOA1, NOS1AP, SRGAP2, GFRAL, PCDHGC3, HSBP1L1, TMEM87B, SELENOO, ANKRD42, ST20-MTHFS, B3GALT4, NHLH2, RAB39A, PLK3, ARHGEF6, MYRF, TGFB3, UTY, HOXC5, COL21A1, ADAP2, CERKL, PIK3CA, YAP1, E2F7, PRKN, COBLL1, C1QTNF3, MESP1, IGDCC3, MBD2, ZNF718, TNS4, CEACAM5, PIK3CB, CAMK1, PLEKHA2, VSIG10L, GABRB3, NPR2, PPIAL4F, YBX2, ROBO3, DDX59, FLRT3, NEMP2, MARK4, ZBTB39, MINAR1, KLHL2, LCE2C, EGFR, CCNJL, ASB4, HEXD, MOB2, JAG2, ARL2, SYNGR3, ATG16L1, JADE2, GGTLC2, INPP5E, PLAU, RBP4, PEX10, MTCL2, PRSS53, CAMKMT, PXYLP1, EEF1E1, AGFG2, CCDC120, GSDMA, ZNF835, LIN7B, MIPEP, PGM5, ABAT, EPB41L3, TMEM150C, HYAL2, HEYL, H2BC15, PALD1, RAB33B, ANTXR2, EBF4, KDM8, IRS2, NR4A1, TMEM86B, RLN1, RBM24, MCUB, LPCAT2, PNMA6A, WDR72, ZNF382, KLF5, TMEM178A, SDC3, ITPRID1, RAX, BCAS4, ZNF354C, PHYHIPL, CD96, FBLN5, SIGLEC8, TP53I13, CENPI, ZNF681, BMP2K, SVEP1, TBC1D8B, LY6K, FGF12, HBEGF, TAF4, MPPED2, CHSY3, ARHGDIB, IGDCC4, MRGBP, NR3C2, TLR3, ENGASE, ING2, FAM216A, SRGAP3, ODF4, CNTNAP2, HES7, CYRIA, CD99L2, ATP1B4, MOCOS, RIMS3, GLB1L2, PGF, CAPN5, FAM174A, HOXD4, PNMT, PKIB, H3C4, PSMB8, ATP13A2, DNAH7, LGI2, GDPD5, NUTM2D, AOC2, FA2H, PLEKHA3, CCDC110, RELL2, ABCA7, MTSS2, KHDC1, PSMB9, NETO2, MAPRE3, SCAI, FRAT1, ARL5A, SUSD4, PGBDF, SLC25A27, GASK1A, PCDHA9, FBXO41, HCST, MYLK3, ANKHD1, SLC16A7, CYP7B1, BAGE5, ARID3A, SLC66A1, DUSP2, SPINK2, GAS7, PLA2G4E, ABL1, CORO1A, OCRL, MAP1LC3A, DNAJC25-GNG10, GAS2L1, MROH8, MLLT1, HSD11B1L, TMEM81, ELMO3, FSTL1, MOB1B, LMTK1, UBN1, COMTD1, ZFPM2, ZNF579, HS3ST3A1, UBALD2, PRSS8, C12orf76, GSE1, MAP2K6, SCN5A, SLC9A7, NFIX, IFI16, RMI2, LTBP2, SNX4, THBS4, EBF3, PLEKHF1, SATB1, SNCAIP, SLC11A1, MSR1, WFDC3, BGN, ARHGEF35, PPM1M, TMEM256, MCMBP, HOXC6, RPTOR, RAB43, PRR27, SSH3, MCF2L2, STRA6, ZNF792, ZNF808, MCRIP2, DVL3, DORIP1, ARRDC4, FFAR2, RHOF, SLC27A2, DNLZ, CMTM4, HHIP, MFSD12, COL2A1, SYCE3, ZNF514, NKD2, TPST1, FANK1, ICOSLG, RAD9B, GJB2, ZNF436, MUS81, NMNAT3, RABL2B, ABHD13, XXYLT1, DYNLT2B, RAB20, DOC2A, CDYL2, SCARB1, IL18R1, IGSF11, SIX3, CSNK1G3, FAM193A, FJX1, SPAG6, POGLUT3, RAB19, FCHSD1, COLEC12, TBC1D30, TMEM170B, SHF, JMY, COX6B2, EFNA3, SMARCAL1, KATNB1, RAMP2, ATXN7L2, KLRD1, JUNB, FOXD4L3, SPATA33, SHPK, MEIG1, ARMC5, SLC22A4, ZBTB49, RAB33A, MOSMO, ZC3H6, SKIDA1, PLPP2, SPATA2L, ZNF564, ZNF816-ZNF321P, CGREF1, SHC3, CITED2, SMAD6, LRRC69, PXK, YJEFN3, UBQLN2, ARHGAP17, TEAD1, TUBB4A, TLN2, WNT11, SLC4A4, FARP2, KLHDC9, SLC47A1, SLC37A4, CCZ1B, PRDM10, ERCC6L2, TTC39A, PLCD1, ZCCHC18, GOLGA6L1, ZDBF2, NUDT16L1, ZNF516, ZNF25, PEAK3, ZXDB, ACTA2, EPDR1, CRYL1, ARHGEF28, FAM167A, TCP10L, RASGRP1, MIDEAS, ST8SIA6, GAN, PUM2, STARD5, HIBADH, PDE4C, ZNF558, BCL11A, FAM117B, CTSF

Column: 12864_2018_4810_MOESM5_ESM.xlsx-Iso1_Up_Down-Unnamed_7; 12864_2018_4810_MOESM5_ESM.xlsx-Iso1_Up_Down-Unnamed_34
Genes (753): AATF, PSMB5, UTP6, MTERF4, OSGEP, AKT1S1, SERTAD3, ECHS1, PSME2, NUP35, PRPF38A, G3BP2, LIN52, S100A11, CLMN, HLA-DRB1, NGDN, CTDSP2, RBM7, PUS7, ZC3HC1, HLA-DQA1, ALG8, DPF2, IGBP1, TRAIP, KCNH6, GNG5, LFNG, ANXA3, PRDX6, FAH, SMYD4, AZIN1, BUB3, NPC2, ERP29, PLCXD2, CAMKK1, WDCP, AP4S1, NELL2, TOP3A, PRPF31, SKIC2, GPN3, RAB30, ANXA2, LGALS1, SMIM5, EIF1, NIP7, CASP6, EXOC6, FAM149B1, RMDN1, REEP6, DERL2, TAC1, TMEM17, AK7, LRGUK, TUBD1, FGF20, ARV1, CMPK1, WRAP53, RACK1, CASP7, DSTN, PSMC5, SNCG, CSDC2, RLIG1, PEX2, LRRC45, ZC3H3, RIOK2, SEC13, SBDS, CENPL, TMEM87A, NRBF2, TUBGCP4, GLIPR1, CCDC127, CRTAM, TIMM9, PIP5K1A, CCT5, LTO1, MT2A, SLC39A1, SLC25A6, ST13, DUSP14, RBM3, GPHRA, PNPT1, TUBA4A, EDEM2, NFKB1, KATNBL1, METTL6, UFD1, GEMIN7, GPATCH4, PPP1R37, NUDT9, IKZF5, TSLP, SCN2B, ZNHIT1, ATPSCKMT, TUBB4B, LIN37, ZFYVE19, ETV4, MED27, SMTN, LAMTOR1, SLC30A6, HSD17B11, TBCE, SERHL2, ARPC3, BTN3A1, MYDGF, NSUN3, GPATCH2L, ZP3, NDRG2, ZNF684, KPNA2, IFITM1, ZNF282, RAE1, MRTO4, SLC50A1, CHORDC1, EAF2, SYNJ2BP-COX16, SLC25A44, FXYD5, TUBG1, PSG5, STEEP1, IRF3, C16orf89, CLU, SIVA1, PCSK7, CCNH, PMPCA, NUDCD1, EIF3D, SUGT1, CSDE1, PPL, U2AF1L4, MRPL1, BRMS1, SELENOT, CKAP2L, COQ10B, PMM1, RPLP2, CR1L, VPS33A, BUD23, SERPINH1, CALD1, CHURC1-FNTB, MRPL40, ANXA5, LMOD1, DHRS7, ATP5MF, BCAS2, ARFGAP2, FASTKD3, MDH2, ZNF695, ALDH7A1, ZNF18, C1orf74, CIBAR1, PUSL1, CERS1, KIF23, AKR1B1, RFXANK, EIF3I, RGPD6, NES, DDIAS, LGALS4, NMUR1, BRK1, PLS3, ZSCAN21, CYB561D1, RPUSD4, MNAT1, NEK2, ZEB1, PIANP, SCPEP1, LIPT1, GSTT2B, RAVER1, TSLIG2, DDTL, KLHL28, ARHGEF40, SCNM1, LRRC49, NOL11, ZNF250, TMED10, PLIN5, RHEBL1, LRR1, ELMOD2, NGFR, HADHB, MFN1, PHLDA2, NAP1L2, SLC25A17, TMEM69, SLC22A17, HTT, NEFM, BRIX1, UQCR10, ALG5, MPV17, TAF11, PDHA1, C9orf78, SLC13A4, PLEKHO1, RPP14, RAB11A, METTL1, AFG1L, NRM, SNX33, FLNB, TMEM156, YIPF5, RETSAT, PRDM14, PXMP2, FBXO3, NUDT15, UCHL3, TMEM242, HDGFL2, NUPR1, UMPS, WDR53, RHOA, PREB, MAT1A, NME6, TECR, MESD, ZNF133, MRPL44, HMOX1, CLK4, JMJD6, WARS2, SF3B4, SP2, ZNF543, FAAP24, ASMTL, PARS2, BORCS8-MEF2B, XPNPEP3, DENND2A, HSCB, PRPF18, MKNK1, MREG, FCGBP, IAPP, SPRR2E, TRAPPC6B, ZBTB12, NSUN6, METTL2B, CDC42BPB, PLPP5, RRM2, CRYZ, SAP30BP, LIAS, MRPS7, TMEM186, COX8A, WDR73, PANK3, PLAAT3, COPG1, ZNF326, KIN, ZNF233, IRAK2, P2RX7, ZNF557, GPX8, CRABP1, HNMT, ADCK1, HDAC1, ZMPSTE24, IPO4, CNN2, BLOC1S2, C2orf15, ACTG1, PSMB6, PPP2R1A, KNSTRN, ZNG1A, DBNDD2, ZBTB48, ZNF408, DDOST, IYD, RAET1G, NEK8, CDCA5, CDCA8, PCID2, DPYD, DGKQ, KBTBD3, RCL1, TANK, WDR46, WSCD1, SRP54, PSMA6, TOX4, RPL28, STX12, FIG4, ZNF668, SYDE2, ATP6V1H, ARL4A, EXOSC9, ZNF551, GNG11, HEXA, DMRT1, CHM, ASB3, ORC5, COA8, ANKRD1, ACTN1, ABHD17A, RAD1, MCM5, HLA-DRB5, CSTB, IGSF1, ZNF625, AFMID, OPTN, OMA1, KMT5C, CD99, SPCS2, UBLCP1, CHID1, FKBPL, HEATR6, OXA1L, RPA2, SNN, HSPB1, TMEM144, IMPDH2, SMYD3, ZNF80, CDR2L, EIF3L, OXCT1, COPS8, BTD, NXF1, USE1, CCHCR1, DCAF13, PSME1, FTL, TMX1, GADD45B, ATP6V1C1, MRFAP1L1, ARF4, IGFBP3, NCBP2, ELP4, LAPTM4A, UFC1, MAPKAPK3, SLC35B1, ATP6V0D1, DNAJC30, ZC3H8, JKAMP, TPM1, TFPI2, CDKN2C, PAFAH1B3, RIT1, RCHY1, CLNS1A, FABP6, DDX24, FKBP2, TM6SF1, GTSE1, EXOSC1, DTD2, MRPL2, ADORA1, ERCC8, UBE2W, CCNB1, ADH5, RPS28, SPTSSA, NUCB1, EAPP, MYO1E, SCP2, S100A10, RCC1, CCDC71, LSM2, AGAP9, CSNK2B, GNRH1, PPP1R18, PAF1, MAP4, RBM19, OAZ2, HMGB3, TMSB10, ZNF81, BEX5, EIF4E2, ZBED1, RNF41, DUS2, UFSP2, PRR23A, FIBIN, YLPM1, SAMM50, ISY1, TAGLN2, PPP2R3C, TAX1BP3, RNF43, SPATA24, NEDD8-MDP1, CCN1, EMC9, MC1R, H3C1, SCAMP2, TECPR1, RRBP1, ZFP36, RAB13, DYNLT3, KRTCAP2, POLR2J3, TPMT, ZNF630, FBXL12, EIF2D, DAD1, IQGAP3, CINP, TRAPPC4, LRRC27, CABP4, HSPA8, ZBTB17, HDAC8, CDC123, BDKRB2, NDUFS8, SLC25A51, VRK2, NME7, MTHFS, WDR83OS, RGS3, BZW2, CHAC2, CLGN, PSMA3, ZCCHC12, PCDH10, NRDE2, VSNL1, PLP2, ATP6V1D, SOX7, TRMT61B, CASP8, ACOT2, BAIAP2, CENPM, MKRN2, DGKA, GBA1, ATP5MC1, RNASEH1, ARTN, IFRD2, SLC38A6, OVGP1, ADSL, WHR1, ELSPBP1, POP1, PRAME, GPHRB, EPHX1, VAX1, GEMIN2, LSM1, RPS10, LRRC57, HNRNPH2, GTF3C6, HADHA, MRPL23, LRRC40, RTL10, GMFB, CDC6, COMMD4, ZNF420, PDHB, NUMB, HACL1, LEPROTL1, APOBEC3B, PSMC4, MED6, CDO1, MTCH2, TMEM222, KLHL4, TMED7-TICAM2, COMMD9, ZNF69, TRNT1, CRIPT, RANBP3, ULBP3, F2RL3, FANCL, TAGLN, GTF2F1, PPIC, CNIH1, TLCD4, SLC44A4, EIF2S1, DYNC1LI1, MOCS2, ABHD2, CDCA3, SGCB, EIF3H, CTSA, MAN2B2, HLA-A, PSMF1, NR2C2AP, DLD, ZRANB3, DMKN, NOL12, RPP40, PBDC1, ARSJ, S100A4, PES1, UTP3, LHFPL6, MTM1, CHMP4A, KATNA1, NOPCHAP1, NECAP1, BAG2, ARG2, STXBP3, MRPS9, TRIAP1, DHX8, DDX47, RTRAF, KRT222, ZNG1F, TCHH, ZDHHC4, PRUNE1, CNPY2, MOCS1, GTF2A2, EIF1B, SPC24, AAAS, TGDS, SELENOK, CEPT1, CNFN, FNTA, STPG1, SUPT16H, EIF3M, LURAP1, GTF2B, ASRGL1, TXNDC9, PHF19, KRT8, MYG1, CD36, TSGA10, DHRS2, TIPE3, TAF13, REEP5, CNTNAP3B, IMP4, ATAD3C, TCP1, CCDC134, CHCHD7, ZNF44, LYPLAL1, ZNF222, SHROOM4, RND3, DDIT3, PSMC1, TROAP, SH3BGRL3, EML2, MYH9, ELOF1, CD44, MAGOH, CSRP1, TMEM179B, MPC1, TM2D1, EMC7, ITPA, PSMD5, DARS2, RAD51B, ZNF317, SUCLG2, SPRYD7, DDX49, BACC1, CFL2, POLR2L, SF3A3, CRABP2, SAMD3, PIGT, BCAT2, SPAG1, CUTA, MYH11, ABHD18, PPID, THSD4, ZNF169, STXBP4, DNAAF10, TNFAIP8, EMP3, SNU13, LDHC, LMO7, NDUFAF3, SLC28A2, MINK1, UTP11, SPRING1, C3orf38, BUD31, KCTD6, COPS5, TIMP1, C11orf68, ZNF483, RRP15, SYPL1, C9orf85, RDH11, PDCD11, TTC9C, PCBD1, ANP32E, NLRX1, PLRG1, KRT18, DFFA, RAB9A, SF3A1, BRI3BP, PDIA3, TUBGCP2, HYAL4, GREP1, GSTZ1, DCPH1, EDIL3, ESD, FASTKD5, DNAJB6, SSR3, IFITM2, ITGB5, TMEM167A, HMGN2, IDH3G, PSMC6, NECTIN4, RPL18
